Paper: PMC9389598
Source: Rummagene, which extracts columns of genes from supplementary tables. Genes are given as human symbols even where the study used another organism, and not in the table's order.

Column: fgene-13-947000.nxml--Gene
Caption: ERH, CYLD, CPSF3, JAK1, EMD, EIF4EBP1, ATAD3A, HNRNPF, ADRM1, FUS APC, CCT5, and CNBP (**Table 1**)  Expression of necroptosis-related genes in NBLBAXERHCYLDCPSF3JAK1EMDEIF4EBP1ATAD3AHNRNPFADRM1FUSAPCCCT5CNBP
Genes (14): APC, ATAD3A, EMD, HNRNPF, CNBP, EIF4EBP1, JAK1, BAX, ERH, CCT5, CPSF3, FUS, ADRM1, CYLD
